Source: Rummagene, which extracts columns of genes from supplementary tables. Genes are given as human symbols even where the study used another organism, and not in the table's order.

Genes (26): ADAMTS8 AKR1C1 AKR1C2 ALOX5 BICDL1 CA12 CDK2AP1 CDKN1A CEACAM7 CGA CPLX1 CYFIP2 GDF15 H2BC12 KCND3 KCNQ2 MAPK8IP1 MAPK8IP2 NDRG1 SCARA5 SEL1L3 SPINK5 SPINK6 STMN3 WNT4 ZCCHC24
Column: 41392_2019_60_MOESM1_ESM.docx-0-The_shRNA_template_sequences
Caption: targeting the unrelated LacZ gene as a control (shControl) (Fig. 1a and Supplementary Fig. **S1a, b**)  Supplementary Information

Genes (24): ADAMTS8 AKR1C1 AKR1C2 ALOX5 BICDL1 CA12 CDK2AP1 CDKN1A CEACAM7 CGA CPLX1 CYFIP2 GDF15 H2BC12 KCND3 KCNQ2 NDRG1 SCARA5 SEL1L3 SPINK5 SPINK6 STMN3 WNT4 ZCCHC24
Column: 41392_2019_60_MOESM1_ESM.docx-0-The_shRNA_template_sequences_1
Caption: targeting the unrelated LacZ gene as a control (shControl) (Fig. 1a and Supplementary Fig. **S1a, b**)  Supplementary Information

Genes (76): COL4A1 EEF1A1 EEF1B2 EEF1D EEF1E1 EEF1G EEF2 EIF3E EIF3F EIF3H FAU GLUD1 GYG1 HNRNPA1 NME2 NPM1 NUP35 ODC1 PABPC1 RPL10A RPL12 RPL13A RPL14 RPL18 RPL18A RPL19 RPL21 RPL22 RPL23 RPL23A RPL24 RPL30 RPL32 RPL34 RPL35 RPL36A RPL37 RPL37A RPL38 RPL39 RPL4 RPL41 RPL5 RPL6 RPL7 RPL7A RPL8 RPL9 RPLP0 RPLP1 RPLP2 RPS10 RPS11 RPS14 RPS15 RPS15A RPS16 RPS18 RPS19 RPS20 RPS21 RPS24 RPS25 RPS26 RPS27A RPS3 RPS3A RPS4X RPS5 RPS9 SRP72 TAF10 TPT1 VIM WDR89 YBX1
Column: 41392_2019_60_MOESM1_ESM.docx-1-5_TOP_mRNAs
Caption: targeting the unrelated LacZ gene as a control (shControl) (Fig. 1a and Supplementary Fig. **S1a, b**)  Supplementary Information

Paper: PMC6799841
